Gene lists read by software from the paper's tables and supplementary files (Rummagene). Names were converted to human gene symbols, whatever the organism studied; row order is not kept.

Genes (520): ZNF608, NDUFA3, TMEM259, TMEM64, CSNK1G2, SLC40A1, TMEM45A, ABRAXAS2, PDE7A, ANO1, SLC3A2, PSMA7, HOOK2, GMFB, MCAM, OLFM1, MYC, LRIG3, HTRA3, CHLSN, WNK2, ZNF845, PGR, SHMT2, SLC27A4, EIF5A, COL2A1, HMGCS1, PRIMA1, DHX37, PHF12, CYP4X1, SLITRK2, ZNF443, NOL4, OTUD6B, NPC2, GNA13, ZNF439, CCNB1IP1, LRATD2, LRP3, SOX17, SCARB2, TSR1, BRWD1, SON, UNKL, SQLE, ACP6, RASEF, SLFN5, NR1D2, ZDHHC17, ZNF138, QDPR, DOK7, PRRG3, PRKX, AFMID, BAG6, GEMIN4, USP3, KAT2A, BTG1, SIPA1L2, XPO4, FZD6, ARL4D, IMPDH1, NQO2, PIGA, DHX40, PIEZO1, ZNF20, SLC2A12, INF2, TBC1D4, ZNF787, ERBB3, WASHC3, ZNF12, ZNF711, DDIT3, AURKB, ZNF771, RPL12, LRRC17, INTS7, FOXRED1, ACSL1, SLC6A6, SLC25A20, PELI1, DSC2, INPP4B, TMOD2, INTS6, ZFR, ERMARD, CDH2, ANKLE2, MIER3, DZIP3, DAZAP1, VASH2, ZNF681, KIAA0232, IQGAP1, RHOT2, RASSF6, TMEM209, MECP2, B3GALT6, ARMC3, ACAP3, ZNF276, MACC1, EPN2, THBS1, ADM2, CELSR2, CUL4B, CGN, TMEM67, CAPN15, RAP1GAP, CCNG2, NECAB3, CBLB, ZNRD2, HAPLN3, BMF, MACO1, ELMOD2, FAM53B, THSD4, LIMA1, FHL2, ULK3, LRCH2, PPIF, PLEKHA2, NAB1, EFNA1, ARID5B, CACUL1, OSBPL9, CTNND1, FGFR2, GJB7, SNX2, LGR5, ZNF140, EAPP, CALM1, TIMM44, CPQ, SLC14A2, NACC1, CAMK2D, LDLRAD4, H2AX, LPIN2, NKAP, COBLL1, QSOX2, MYO18A, POLR2F, DUT, NFIB, TRIM13, FBXL15, BNIP3, BEX4, USP22, VGLL4, ZNF350, TGFA, CIC, FEM1B, SNRNP70, ZNF185, CARMIL1, PHLDA1, MYL12A, CDC37, TAF5L, EME1, SDCBP, FBN2, MAML2, SLC28A3, CCDC170, SLC16A3, MORN2, PFAS, CLDN22, RPSA2, SACK1H, POLR2D, GLS, PABPC1, YDJC, DCLK2, AP1S2, NEURL4, RBFA, TAX1BP1, ZNF780A, TSSC4, SEC24B, NTRK2, PEX2, MEOX1, ADGRF1, COL3A1, RD3, ALDH3A1, PIH1D2, MAP4, ZNF449, LETMD1, MICOS13, CNTROB, TEAD1, SEC16A, AMOTL2, C4orf33, NDUFS6, GPR137B, TSC2, NARF, ADAMTS15, YLPM1, SYNC, MUC15, LLGL2, TBCA, PDK4, NEIL1, MDC1, ATP13A2, SLC47A2, FAM120AOS, IMPA2, PDE3A, HES6, TMEM135, ARSD, NOP2, ESPN, MZF1, CHAF1A, FSTL1, TMEM184A, RHEX, ING2, ADAM15, TCP1, ZNF768, SOX6, SESN3, CENPO, PLEC, TCP11L2, IFT81, FAAP20, TBC1D32, RBM19, SLC47A1, TAGLN, FAM184A, LATS1, MAP3K11, MGA, NCOR2, WDR4, OAZ1, MTA1, AHNAK, MTF1, BAGE3, AK9, FBXL19, TOMM6, GOLM2, GALNT1, BRIP1, RCAN2, TMEM92, SCARB1, KCNJ5, CDKN2A, GREB1, SRP9, COASY, ZNF83, RRBP1, KDM5B, TOP1MT, PRODH, TRIM14, ALYREF, ENTR1, TMEM87A, RNF111, CHST6, MECOM, RPS16, HEATR3, ZSCAN9, GLB1, SLC7A2, SEC14L1, ACADVL, IFT74, PTBP1, FARS2, ADISSP, NID1, TONSL, NCLN, ZNF823, RPL35, STC2, RNF214, CLK1, FOXA1, CCDC125, PIGN, SLC30A9, CCDC66, SLC2A4RG, HDAC9, PCM1, RAD51B, HMMR, IFT80, BCAT1, AGR2, KRT23, IQUB, MFSD12, ARSJ, TMTC1, DYNC1H1, TPP1, ELAPOR2, PRR5L, EHF, ZNF141, NPNT, PCMTD2, TJP3, MRPS14, UBE2D4, INTS1, AMOT, COBL, ZNF680, DNAI7, HDAC4, RBMS3, ATF7IP, TCTN3, SALL2, GEN1, RCC1, SLC5A6, CTPS1, TMSB4X, PIK3R1, TRIM36, NAP1L4, DDX54, PPA1, PHYH, TMEM128, ALPP, PALLD, ZNRF1, FAM3A, PVR, EFHC2, BTF3, BRAT1, JUP, EPHA3, FRAS1, RAB27B, CBLL1, SEMA3A, SDC2, SLC18A2, ERGIC3, SPIDR, NUDT7, HNRNPUL1, GCN1, TXNDC16, PGPEP1, ACTB, C1orf122, CAST, ZNF566, DCAF16, SLC25A32, CCDC137, MMUT, FAM20C, ARID4B, ZNF100, PPFIA2, ENO1, TNRC18, LPP, SLC4A11, GSAP, FN1, MAEA, EPS8L2, SRR, PPAN, AR, USP54, SNAPC4, KAT2B, NBR1, SCRIB, QTRT1, EPCAM, GAS2L1, PAFAH2, PAK1IP1, ARNT2, NAALADL2, ZNF155, STAT2, RASSF9, RHPN1, TMPRSS2, TMPRSS4, ATAD3A, LDHA, TCF4, ARG2, GAS6, PNRC1, MNAT1, CALCRL, TMC6, CAPS, CDC7, PKD1, PRKCSH, DDX11, NACA, NIPBL, SMIM19, CIMAP3, GPAT4, NBEAL2, CPT1A, KLHL24, STARD4, PBX1, HDAC7, ABCB6, DRC1, KIFAP3, TTYH3, DEPTOR, TAF15, C5, ZNF396, CARM1, ZNF598, RNF144B, TMEM116, IFTAP, EMSY, PAX8, BRD8, PTGDR2, PRDM2, ASAP2, FAM161A, COX11, PKD2L2, CTNNAL1, KDM4B, SNRPN, UCP2, CREBRF, ALDH1L2, RBP1, TMSB15A, ZNF415, TBL1XR1, INSIG1, CABLES1, SLC7A5, CYC1, GOLGA2, EFEMP1, PYCR1, CHPF, TCOF1, KLHL28, NR3C2, COL9A3, ZNF33B, ADGRG1, CYBC1, LYRM4, CBX6, CERS4, SAPCD2, PPA2
Column: pone.0068907.s010.xlsx-Sheet1-Unnamed_1
Caption: 546 genes compared with untreated cells, with 255 genes up-regulated and 291 genes down-regulated (**Table S6**)  Gene expressions (lndiff) significantly changed after RU486 treatment in Ishikawa cells.(XLSX)  Click here for additional data file

Genes (1580): ROBO1, PSPH, LPGAT1, ANKRD52, EIF4G1, HSPA5, SOX17, HENMT1, UBR7, C6orf118, ZC3H4, CCAR1, PCSK6, GPR137C, ENTR1, TOP2A, ANKZF1, ATP2A1, SCCPDH, PHLDA1, INPP5K, LENG9, MORC4, TYRP1, LRP8, AP2B1, KIFC1, RIMKLB, CSAD, GPM6B, CLDN7, RHOBTB1, GXYLT2, AXIN2, PC, SLC25A10, ASPM, PGR, IFITM3, BPTF, SNRNP200, ZNF197, BMPR2, NDUFA5, RIMKLA, ZNF26, ADGRG6, SFPQ, GREB1, ALDH3B2, SLC25A44, ANAPC1, VPS50, GNAT2, HELZ, L3HYPDH, LRBA, C12orf75, AGR2, CERT1, TSPAN31, ZNF106, TUBGCP6, SYTL3, SPTAN1, MAGOH, FADS3, FRYL, ZNF217, MANEAL, SYT7, TCF7L2, SLC7A2, DBF4B, WNT7A, DOK7, USP19, FMR1NB, GRTP1, MGA, KLHL17, VAV2, MAGEA10, SGPP2, LIMCH1, CMBL, PI4KA, ZNF180, GULP1, PLEKHA1, PTRH1, FADS2, RAB3IL1, SPAG5, ZNF423, SNRNP40, SEC24B, NSF, RREB1, POLR3GL, PBX1, SLC9A7, S100A4, CGREF1, STOX2, STARD7, HES6, DRC12, TNC, DLAT, SIAH2, PASK, GGA1, SPATS2L, PIEZO1, CELSR2, NUP50, PPIP5K2, SORT1, CFAP53, NUCB2, ANK3, MED1, NSMF, ACADM, ENTPD6, ZNF875, SEMA3B, SRSF5, CYBC1, TRIQK, RBCK1, ZNF10, EIF4EBP1, MAPK8IP3, RPS16, RBM5, USP28, FANCL, NIF3L1, CTSH, GLIS2, B3GNT9, TNRC18, FGD1, LGR4, ZNF397, FKBP5, TMEM131, KIF20B, PLEKHG4, RALBP1, ALMS1, SIRT3, CHD4, PELI1, BBS5, FBXW8, MYH9, PRC1, ATP6AP2, CEP170, MCCD1, MKS1, AKAP9, SOX6, NOXA1, ZNF83, LRRN4, EFHC1, ATL2, XRN1, FOXRED1, CLTC, PDGFC, XPA, RPL41, DGCR2, KIAA1549, ARID1A, PDCD11, LDLR, FBXO44, SCGB1D2, FBN2, BCAS4, SLC12A7, ZBBX, KAZALD1, CNOT6, SCUBE2, BROX, ZNF564, ENKUR, RCC2, WDFY3, ADGRB2, KCNK6, FGFR3, DYNC1H1, IL4R, PAXBP1, USP6NL, MARF1, CIC, GTF2A1, SLC25A28, TTC39A, SRSF3, OXR1, OGA, NDC80, ZNF680, ARID1B, TAF1, SNTB2, KCNJ5, IKBKB, ABCA3, CYBRD1, TSPAN5, CABIN1, HMMR, PRKD3, CCDC159, ZNF195, ODF2, ULK1, TOMM6, ABCB10, XPOT, VPS13C, NRCAM, NUP205, PLEKHG5, PLPPR2, HACD4, NUP214, JOSD1, SLC38A12, CLK2, FBXL5, IPO13, FGFRL1, CDK10, POM121C, SMARCC1, PALS1, MYO3B, ZACN, ROR2, ABCA2, BMF, MDC1, SYMPK, FAM193B, GLYATL3, MTR, ZNF460, MEGF8, ZBTB45, SLC9D1, FAM76A, PLBD2, KIF18B, NF1, LAMP2, CHD8, HMGN3, CASP8AP2, ZNF84, BTBD7, JMJD1C, STAG2, GOPC, TRRAP, KDM5A, TCF4, GOLGA8B, CDK5RAP2, TMEM64, MYC, NAPRT, CAPSL, DXO, FNDC5, CDV3, TRIM32, NGEF, PFKP, RHEB, SREBF1, FBXO30, DARS2, ZNF28, SCARB2, RACGAP1, MIB2, ACSL1, ABCC1, XBP1, ACSS3, SYNRG, DCAF8, KIF1B, TAPBPL, ACTN4, AZIN1, ACTMAP, ORMDL1, ATP8B2, TRAF5, ZNF530, RAB3IP, DCTN1, GEN1, FAM229B, CFAP45, SLC47A1, MCAM, RGL3, CFAP36, KIRREL2, PPM1H, KCNE3, DSP, NPFFR1, ADAMTS9, SNAPC2, PCBP4, PEX2, HDAC9, TBL1XR1, HNRNPUL1, D2HGDH, RPL17, ATP2C2, ST6GALNAC6, FZD6, TPM2, PBK, MFAP3L, ZNF343, SRSF12, FREM2, SEMA3A, RPS21, GPATCH2, USP9X, VPS13B, UIMC1, LTBR, MRTFB, MAP3K10, TPD52L1, ADCY3, MBP, IMPA2, PGGHG, ZNF606, CRIP2, INCENP, SLC16A5, SFT2D2, FAT4, RHOT2, PPM1M, NMRK1, UBR3, RERE, STN1, UTRN, PHF8, KIF1A, SYNE2, THUMPD1, SPRY1, ZMYM3, SLC14A2, ZMIZ2, BTC, RANGAP1, NARF, MAPK12, H2AZ2, PABIR2, CLEC16A, TDP1, POMK, FAM53B, MISO1, PRSS12, CKB, MYOF, CCNA2, ENO1, METTL24, CTU2, ZMYND8, NAPEPLD, PLD3, DHX8, CHST2, TESK2, ETV6, GABBR1, BBS10, ARMC3, SALL1, JMJD7-PLA2G4B, ATP1A1, FCGRT, NEIL3, LMNB1, TET3, CELSR1, EMSY, TMC6, COL7A1, ZNF589, TMEM68, SCRIB, VAV3, ABCB6, COCH, KAT2A, RNF213, CPT1A, TGFBR3, LRRC17, CDH2, CKAP2, GADD45A, NECAB3, PCOLCE, VAMP4, HMGA1, PKM, GSE1, B4GALT5, SLC27A6, MCOLN3, EVC, PCMTD2, ART5, CD151, CCDC77, SH3YL1, NCOA6, CCDC14, MCCC1, IGFN1, DNM1, GLRB, DTL, LETMD1, HERC2, OSTC, RAB15, PUS10, TBC1D16, SNRNP70, GPAT4, GIGYF1, SPC25, NFIB, TBC1D4, POLR2A, ECEL1, ARGLU1, TOM1, AR, MGAT1, TUBA1A, ANKRD17, MXD3, DLGAP5, DDX39A, MTCL2, FLII, PARD3, RHOF, DOCK7, INA, USP5, GALNT10, TMBIM4, MAMDC4, STX8, CTNNA1, ZDHHC17, ITGB6, PBRM1, PHF14, EPN3, PMAIP1, BAZ2B, IQGAP2, SPIRE2, MZF1, EYA4, HECTD1, RBBP8, THRAP3, SMCO4, INTS2, APC, SETD2, SLC35D1, BTG3, TPX2, TNNT1, DENND10, UPK3B, SLC12A8, SF3B2, SLC51A, LMNTD2, BMPR1B, TC2N, TTC28, SF3B4, NPNT, MAP7, EFEMP2, C4orf36, NNT, BCLAF1, PHACTR4, DIS3L2, TPP1, ATN1, PPIF, IGF2R, CAMSAP3, NRBP2, KMT2A, ELOVL7, BTNL9, KCNH8, CCDC112, RAPGEFL1, SKA3, INPP4B, CDCA2, MNMIP1, KIF14, ERBB4, ZRANB2, CDS1, CAPS2, CDK5RAP3, SEMA4G, SLC16A9, ULBP1, SMARCA4, SLC25A27, AFMID, ELF4, AFF4, PIK3R3, MLF1, C1orf122, MACF1, ATG7, QSOX2, MYO10, KIF11, STX17, NCK2, SETBP1, COL12A1, LRRK1, RPS2, MYO18A, PRODH, LATS1, CORO6, PDCD4, UBE4A, TFCP2L1, SCRN2, CD47, MEGF9, FGFR2, JUP, RPL3, XPNPEP3, TEKT2, HERC1, ACAP3, RAD21, CCNB2, NEMP1, MTURN, TCF7, PIK3R1, ATG16L2, NEIL1, EFEMP1, OLFM1, NCKAP1, DFFA, MCCC2, SLC16A14, TMEM231, NBEAL2, FN1, CEP83, UTP20, STC2, LENG8, RFC4, TMSB4X, CKAP5, NDRG2, STIL, POLR1A, SLC7A1, PCM1, HMGN1, SLC7A5, BICDL1, GRAMD1C, PRLR, BAG6, ADI1, RNF13, MAT2A, CEP192, TRPC4AP, ARFGEF1, DTWD2, PGPEP1, SPTBN1, SLC34A2, C4orf33, AARS1, CCNO, DENND1B, ZUP1, ENPP5, FAM3C, CAMLG, AMT, CXCL16, RNF144B, GRHPR, SLC37A4, FAM156A, CHRNE, MED24, GAS6, SMIM8, CREBZF, HCFC1, TSPAN12, NCOA2, ZNF711, MED13, NASP, ZNF727, BCHE, DPF3, FNDC4, PRR5L, MLPH, NOTCH1, LRP5, CARD10, MECOM, SPAG16, WDR13, ANKS6, ERMARD, FAM177A1, H2AZ1, GINS1, P3H3, KIDINS220, IMMP2L, FANCD2, FBXL4, AFF3, HCFC2, ARRDC3, TSPAN13, PDE7A, NAB1, SASH1, FHL1, TEX9, SCP2, MGAT3, NRG4, CRISPLD1, DCDC2, JAG2, PUM1, DNAAF5, CENPI, NCOA3, ANO1, GANAB, MYO15B, EDEM2, COX6C, ZC3HAV1, PRKX, CCL28, CUL4B, BRIP1, COASY, TCTN1, CIT, SLC43A1, CAMK2D, TSC22D3, POLR3A, SF3B3, ADM2, REPS1, COX20, TIMM50, SORL1, KIF26B, ARHGEF3, RPL6, WTAP, ADCY7, NCAPG, KDM4B, PTPN23, RBM17, TAF15, RPSA2, WNK1, UGDH, SLC2A12, FASTKD4, SYT10, FGF18, MASTL, ASAH1, MAN2A2, TLN1, GNB3, FGFR1, ARHGEF12, KIAA1958, ESPL1, SUPT6H, ARID3A, PARP6, ABLIM1, NCAPH, CCNL2, GLI4, CEP19, ZSWIM8, GLB1L2, SLC3A2, RABGAP1L, IGFBP5, CAMSAP1, KPNA2, HSPG2, CDH12, EPHA5, PKP4, SPECC1, CCDC170, EFNA3, MKI67, LPAR1, CIP2A, FAM81A, PGAM2, GOLGA8A, UBA1, SALL2, VWA3A, FLNA, ESPN, IFT57, TRADD, ACACA, FAM47E, ANKHD1-EIF4EBP3, SPRY2, TTYH3, IFT122, NEMP2, ACADVL, TCERG1, ID4, CYTH2, HIRA, GPCPD1, POLE, RNASET2, RANBP1, RING1, DRC9, STIP1, LHX4, PFDN4, SPPL2B, RPL11, SEMA4B, SETX, HSF4, CRK, TYK2, CCDC146, WDR62, PPP2R2C, RAD51AP1, NAALADL2, RESF1, ENDOD1, UBE4B, NEK6, COBL, ANO9, INO80B, CAPS, TMEM44, GNAI1, PKD2L2, HNRNPH1, TTK, RAB11FIP4, SIGIRR, TRIP12, R3HDM1, PLEKHG1, AP3M2, DPP9, CUTC, DDIT3, SACK1H, DCAF1, DNA2, MICAL2, FOXM1, SACK1D, MTREX, ALPP, EHF, PROM1, NDUFA3, ZNF514, AGL, FAM110C, KAT6A, EPB41L4A, WDR90, NSG1, ITGB8, FAT1, DEPDC1, ADORA1, ADNP, DYNC2LI1, NPPC, USP24, SEC16A, TMEM259, DKKL1, MGME1, HACD1, PILRB, LY6E, HYOU1, VCAN, NAGK, SCYL2, TANC2, FBXL6, CCNE2, AMBRA1, UNC79, ARFGAP1, GMFB, LATS2, FKBP10, MYBL2, MAML2, EML2, ARFGEF3, PLXNA3, AP1B1, POPDC1, SON, GAS2L3, MTHFD2, BBS4, CDK2AP2, MALT1, HOMER2, HAPLN3, H2BC12, ADGRF1, MSI2, TFE3, MAST2, BCL9L, NIPBL, N4BP2L2, NUP98, PITPNM1, MAPK11, ZNF33B, PPP1R9A, ZNF419, TTC8, CCNG2, THTPA, FAM171B, CENPE, RABGGTB, EZR, LDHA, MARVELD1, CEP350, ZC3H13, METTL26, SLC16A3, SUB1, PSMD4, FAM219B, AGAP3, ZNF12, NREP, LLGL2, NAB2, TMEM218, ULK3, CCDC74B, SLC40A1, GPR107, VPS41, KRT23, CAPN1, TCF19, BCOR, ST8SIA4, TSPAN2, YAP1, SEC24D, HLA-B, WIPF2, CKS2, CHERP, ZNF18, FOLH1, NUSAP1, COL9A3, NEK2, AGRN, QTRT1, STAT3, CPE, MFN2, CLIP4, NAP1L4, NUP107, CDH6, VDAC1, MDN1, ZNF782, FRAS1, SKA1, RIMS2, GMPPA, H2BC11, BBS12, SLC6A20, VPS13D, NCKIPSD, MPP3, YLPM1, PRICKLE1, CACUL1, CBS, TP53BP1, CHFR, CCNB1, DIP2B, EIF4A2, ASNS, PAX8, F8, ARL6IP4, E2F7, HTT, SMG1, PPM1J, BLTP1, G2E3, KIAA0232, ANLN, MGAT4A, SLC15A2, FPGT-TNNI3K, CFD, SLC48A1, ITGAV, TNRC6B, ADAM15, ARHGAP11B, WDR4, NEBL, CUL7, TPM1, IGF2BP2, RAB34, ERBB3, TRIM25, AKAP13, TCTN2, ARPP19, PIGQ, FAM174C, UGGT1, TICRR, LMO7, DPP7, MAL, RGS11, CENPF, DIAPH1, LUC7L, UNC93A, PDE6B, BRCA2, LCOR, RHPN1, ARB2A, KIF2C, BCAT1, TMEM39A, RASAL1, GPR153, DIAPH3, THSD4, STMN3, CCDC85C, PCED1A, SHROOM3, KDM3B, RRM2, CAPN15, ESF1, HS6ST1, KNL1, SKIL, CREBBP, DICER1, PAQR5, RASEF, KIF20A, CHD3, ZFP62, CCDC91, LARS1, RFNG, COL1A2, PTGER3, NCOR2, RELL2, PTBP3, FAM13B, FBXL17, GNPNAT1, SYNGR1, BCAP29, ETV1, CHPF, TRIM7, SLC25A36, STEAP2, EGFR, ZNF141, VWA8, SPEF2, SREBF2, NFIC, TMEM98, ZNF496, U2SURP, CEP55, CBFA2T3, RNF157, PRRC2A, CXADR, USP25, REPS2, IL6ST, WNT5A, KIFC2, GPT2, PEDS1, PHOSPHO2-KLHL23, POLM, B4GALNT3, ST6GAL1, CCNL1, ATP6V1H, HTRA1, ATAD2, SPG11, SPEG, PKD1, GTSE1, ZNF793, MED13L, NR2F1, EMP1, PDE11A, EGFL7, PLEK2, PDZD2, NETO2, CTDP1, NQO2, WASHC5, NKAPD1, STK17B, CKAP2L, CDC27, IL1R2, NUAK2, AKR1C1, KREMEN2, ZNF181, PAPLN, IGF2BP3, POC1A, TMEM267, B3GALNT1, MYCBP2, ZNF567, PFKFB3, PPP1R2, BUB1, ARRB2, TET1, TMEM126B, ZDHHC8, ELMOD2, MYH14, INIP, AIFM1, SIPA1L3, PRR11, SRSF6, MOXD1, CHD6, ARHGEF25, FNDC8, SMC4, SIPA1L2, CYP1A1, MELTF, NUP155, OSBPL6, OSBPL11, TJP2, TUBA1B, ADGRG1, ABHD11, ICAM2, TPRA1, QDPR, SMIM14, RSRP1, PPP1R14B, ANKRD34B, KIF13B, CAST, SLC66A3, AFF1, PLCE1, ARHGAP11A, MANEA, SEMA3F, LZTFL1, ITGB3, SMC1A, PRKAR2B, FKBP4, NADK, ALDH3A1, MYO9B, ATF7IP, KIAA1217, LPP, P4HA2, CDKN1C, FSTL3, FSTL1, FAM174B, MLXIPL, ARFGEF2, ETS2, TGFB1, BRCA1, CTSF, BAGE3, ABL1, EP300, PTPRF, SLC9A2, YIF1A, ANKRD46, RHEX, GFUS, GPR157, SLC1A5, ACAD8, CDK12, AMOTL2, ARHGEF39, LRPPRC, TLE2, EXTL2, MED12, SLC7A11, ELAC2, AP3D1, CBLB, OGFRL1, BOC, NBAS, TACC3, RCN2, FEN1, LAMB3, SIRAL2, KIF15, NINL, KLHL42, ORAI2, RPSA, BUB1B, SAP130, DRC10, BAIAP3, RNF146, PRDM11, DYSF, ZNF185, FAM161A, TGFA, MAN1B1, CISD3, GTF3C1, ARL6, TRAP1, MBNL1, BEX5, DEF8, NDUFA11, FCHSD1, SLC6A9, NCAPD2, TDG, EME2, RAP1GAP, RETREG1, SETD7, SYNGAP1, LSS, OPA1, MMP17, BAZ2A, ICA1, CCDC32, BNIP3, ALDH1L2, KLHL14, PNISR, GFI1, CCDC110, PELI2, PNKP, FBXW10, OSBPL10, FHL2, KCNMA1, DSE, AHI1, STAG1, IQGAP3, SLC45A4, NSD1, PIGX, ZNF33A, PXDN, REEP2, RASA3, CAPRIN1, CIZ1, CELF4, LAMC1, NCS1, LRRTM4, SCD, STK38L, SETD5, ELF3, ANXA3, MAP4K1, TIAL1, LRRC23, WWTR1, MATCAP1, MTMR11, SYT13, PXK, LRATD2, NAXD, CASD1, DIPK1B, CSE1L, STT3A, CUEDC1, NUP210, CRLF1, TIPIN, KAT2B, DIP2C, PYGO1, ID3, ANAPC16, CDC20B, SNAP91, GCN1, SRGAP1, PRRC2C, LRRIQ1, DMXL1, ZNF845, C2CD5, RRP12, ADAM19, ZNF155, ANXA1, PRIMA1, IQGAP1, NUP160, ZNF566, UFD1, PMEPA1, NGLY1, NAV2, LAMP1, RDH10, PLXNB1, SMC2, CAPRIN2, MTHFD1L, NCAPD3, NTPCR, ZNF276, VDR, BHLHA15, PDGFA, CFAP221, LAMA5, ZMYND10, SH3GLB2, MAPK15, ZNF254, ECT2, AURKA, ABCA7, EXOSC10, NME4, DENND6A, CBX6, TRNP1, B4GALNT1, XRRA1, VARS1, CNOT1, ACTR6, ESYT1, HDAC10, TRAM1, LTBP1, FGFBP1, OGDH, FSCN1, RHBDD3, SERINC5, ADAMTS15, FMNL1, NFYB, SLC44A2, DEPTOR, PARP4, ZNF100, OXCT1, KIF23, DGKE, KATNBL1, ARL4D, IL17RB, ARNT2, PPP6R3, SLC25A37, CNBP, RNF170, OTUD6B, TSC2, POC1B, SHMT2, PABPC1L, ZMIZ1, KIAA0586, PCMTD1, ZNF692, MATR3, MELK, F3, CFAP91, ANKDD1A, FASN, TSPOAP1, NLGN2, PHC3, PRR14L, FCF1, CAMK2B, RAD9A, PATJ, AKR1C2, CACNB3, GLT8D1, TBL3, FBXO16, CDC20, CPM, RNF11, GRIP1, LURAP1L, ICAM3, HNRNPM, GAD1, TIMM8B, ZWINT, CHST6, IPO8, TTC14, VGLL4, RWDD3, IP6K3, TRPM2, COMMD5, CCDC191, PAFAH2, EPB41L2, GLUL, IFT80, CSGALNACT2, NUP188, FANCI, STK40, ABCA10, ITGA7, ELN, FAM107B, SAXO6, PPFIA2, ENTREP3, TULP4, EPS8L1, NPDC1, UBR5, ARMC9, SLC6A6, NAF1, SIGMAR1, CFL1, RASSF6, GSAP, CDH24, PTPRK, ZNF251, CD302, ACAT2, RRBP1, RBBP7, ZNF266, JAG1, DSN1, DTX3, ACTR3B, IL1R1, SLC26A6, FBXO45, LARS2, ASTE1, KAZN, LGR5, TCOF1, NOP58, KDELR3, LUC7L3, GSDMB, DGKZ, KIT, RUSF1, MAPT, HUWE1, ZFYVE28, THBS1, SRM, CIMAP3, CABLES1, HOOK2, PYCR1, TLN2, HDHD2, CA12, HEATR5A, IARS1, CFDP1, TMEM59L, KHDC4, FARSA, CRISPLD2, KIF4A, WIZ, PLXDC2, AP1S2, ESCO2, POPDC3, BEX4, WDR27, CCDC97, ARRB1, TPR, RAB27B, SRRM2, ANXA9, ZSCAN18, SDC2, GOLGA2, P4HA1, NOTCH3, HOOK3, UBAP2L, CDC25C, MISP, MUC15, VRK1, MAP4, SEC24A, MTFR2, SLC39A8, INPPL1, PEG10, PCDH9, SAT2, HTRA3, ZNF329, CHD7, ACAA2, C18orf54, FBLN7, PTPRA, GNS, CYB561, CDCA8, MYCN, UQCC6
Column: pone.0068907.s007.xlsx-Sheet1-Unnamed_1; pone.0068907.s008.xls-Source2-gene_short_first
Caption: treatment with P4, a total of 1692 known genes exhibited significant differences in expression (**Table S3**)  Gene expressions significantly changed after P4 treatments of Ishikawa cells.(XLSX)  Click here for additional data file

Genes (947): KIF4A, NPTN, MANBA, SYNE2, TSR1, ERBB3, MED25, SH3YL1, CDH1, PAPOLA, RTKN2, NCAPH, SKAP2, TRIM36, IPO4, TCP11L2, ARHGEF11, PLD3, ACSM3, INTS1, PHYHD1, DNAI4, SPDL1, TMEM8B, YPEL1, CFAP91, DDX23, C1QBP, S100A4, AKAP9, TCP1, TMEM107, PVR, GGACT, BMPR1B, POLG, SATB1, HP1BP3, H4C8, HMMR, REV3L, ALKBH3, NREP, CCNB2, MELK, SESN3, NOCT, DZIP3, RNF103, OLFM1, LMBRD2, LPIN2, WT1, MYO18A, ETS1, CUL7, HK2, EHD1, SNX10, CFAP73, ZNF117, CDK5RAP2, SLC7A11, HSD17B4, SMC4, INTS10, SLC5A6, METAP1, FXYD6-FXYD2, TXNDC16, SH2B3, FBN3, H2BC26, TCF25, SP4, DNAAF3, MALT1, FTSJ3, WSB1, ZBTB10, IDH3A, SMAD7, GNS, CHTOP, PLXNB2, ANKRD28, ZNF606, RD3, AMPD2, DFFA, EHF, TPM4, FBN2, NEIL1, EDARADD, FBLN7, BAG6, KANK3, ASAP2, SMIM8, FTL, HDAC6, RBP1, SLC38A10, FASTKD1, EZR, INTS6, OSBPL9, UTP4, HS6ST1, GPC1, STK3, COL4A5, KIAA0232, MMUT, KIF14, COL2A1, ANXA11, TMTC1, PES1, ABCB1, TMOD2, STON2, KRT7, NECAB3, CDC6, PXDN, IKBKB, GABRA3, DLGAP5, BAZ2B, IFT74, SLC25A32, ARPP19, BCL7C, TMEM63B, DSEL, ITGB8, MYO9A, ZNF260, SLC6A6, COPS5, TYW5, PRSS12, IGFBP5, CCNG2, LAD1, RND3, RCC1, XRN1, ABR, THBS1, ZNF217, PDE11A, ZNF845, SLC35E1, SLFN5, CTSF, KIF27, TMEM245, ARL4D, ZNF33B, ZKSCAN1, KANK2, MACROD2, MISP, TRMT1, CHD6, TRAPPC13, LHFPL2, TRIQK, BRWD1, HSBP1L1, NDUFA9, TK2, ELL2, DPH2, RPSA, IQGAP3, ZNF133, MDC1, PA2G4, KRT17, ZNF449, GDF11, PODXL, INPP5K, INSIG1, SEC24D, PSMA4, SUN2, CHFR, NOP2, SRR, H6PD, NUSAP1, TGOLN2, UTP14A, TCF4, GLB1, RAPGEF3, MAML2, CUTA, STK17A, VGLL4, GPR137B, GPM6B, YWHAZ, ENPP5, LMO7, ZBED3, IQGAP1, SRRM2, NNT, FAAP100, SYNRG, ZNF747, NPC2, ECT2, CHST6, SRSF5, FKBP9, LAMC1, CENPF, BRD10, WASHC3, TOR3A, ALMS1, NFATC4, CDCA2, COL18A1, DMXL1, NACC1, AHSA1, MARCKS, LRATD2, PSAP, DYNC1H1, ZMYND8, PPIF, LDHA, XIAP, SAT1, FREM2, CTPS1, RELL1, TMEM64, ZNF84, PRMT5, NIPSNAP2, ARHGEF3, COL3A1, FASTKD2, ATF3, CPQ, KIF2C, ILDR1, ZNF711, RAD51D, AMOTL2, TPD52L1, IFRD1, NCOR2, KDM5B, TRAP1, H2AZ1, FAM221A, KCNE3, TTC3, OSBPL11, MECP2, LRRN1, CDC50A, POMGNT1, LRIG2, G6PD, GPATCH4, ST6GALNAC2, SLC38A1, SLC26A6, GSN, R3HDM2, ITM2B, STMN1, INO80, ZNF300, FAT4, RC3H2, CEBPZ, SPATS2L, STOX2, ANK3, CAPN15, RACGAP1, IL1R1, RBM3, ALPP, SCRIB, TTLL12, RALGPS2, BHLHA15, RPSA2, FURIN, USP54, GPR107, DHX37, SLC25A36, LNPEP, ITSN1, MCCD1, TUBA1A, CSK, ATF7IP, TMEM67, TPM2, GRN, AHNAK2, LTV1, UTP6, HSPB1, ADGRV1, S100A2, SPATA17, BOD1L1, ARHGEF9, DRC1, BASP1, MEX3A, TBC1D13, SEC23B, TIMM44, COL4A2, TRAM2, NEK6, PYGO1, CENPK, ZNF764, TP53BP2, RING1, AATF, FCF1, METTL13, AGAP3, RERE, FAM171A2, CDV3, SLIT2, NEMP1, DCAKD, CUEDC1, XPO6, OTUD6B, SSH3, HBP1, GPRC5A, CPLANE1, LRIG3, ZNF350, NCAPD2, DALRD3, CYP4X1, SPR, ACAP3, BRD8, PCID2, AGRN, TMC6, PIGN, EIF4G1, LMNA, RBBP8, HK1, PSMD4, BPTF, ALDH3A2, SIPA1L2, WNK2, ZC3HAV1, ACIN1, TMEM106C, TOE1, GAD1, FBXO27, HNRNPH3, GLCCI1, DCAF13, RCOR3, DDX54, KRT80, KMT2A, NID2, ANLN, PRKRA, BNIP3L, SKA2, DDX55, TSTD2, MCCC1, RESF1, RBM34, IFT52, STIP1, SPG11, BTD, URB2, CLK1, AMOT, IFT80, ADORA1, EFEMP1, HNRNPUL1, HSP90AA1, GLIPR1, TMEM94, NARF, TMPRSS2, SLC25A23, BIRC6, UIMC1, ADGRG1, SACK1D, MBTD1, ZGRF1, KIF21A, FRMD8, NSUN2, SBF2, ASPM, KAT2A, ETV1, LAMA3, GPX4, ORAI1, RAD51B, H2AZ2, SUMF2, EIF3L, MYBL2, TNKS, PLEKHB1, SRM, INTS13, CCDC77, C7orf57, ANKHD1-EIF4EBP3, TMEM129, SLC22A23, ALDH6A1, VPS13C, EMP1, DST, HDAC4, MECOM, GNA13, ESPN, SLC47A1, ZNF320, SMIM19, UTRN, PCK2, ZNF140, G2E3, YLPM1, PAX8, HMGB2, NAA60, MAPK8, MR1, JAK2, DHX40, WDR4, LRBA, CHORDC1, ZNF496, MAGED2, SGPL1, CUTC, THSD4, SLC11A2, SLC12A8, ATP9A, DNAI7, EHHADH, MTURN, B4GALNT4, PPP1R9A, FHL2, SLC16A3, ACAD10, PPIL6, PBX1, MICAL2, ZNF664, EPHA3, SMYD5, PCDHGA8, NME6, GNL3, CEP350, ZMYND10, TMEM45B, PHB1, MKI67, PEG10, SREBF2, ACTB, PCIF1, PCDHB2, DNER, TRADD, RAD21, NTRK2, HEXIM1, ELOVL1, FOXM1, SRP9, CREBRF, ASAH1, GNG11, MARF1, EP300, ITGA3, S100A14, AHRR, DCP2, LLGL2, OGFOD1, FANCI, TRMT61A, ACSF2, DCUN1D5, KIF11, ALDH1L2, LOC728392, PBRM1, LTBP4, S100A16, GABPB1, WDR43, CTDSP2, ACSS1, SEMA4A, R3HDM1, SIAE, RNF38, VIPR1, SLC49A4, TTC14, CRYL1, KIFC1, SYNJ2, LETM1, PKM, PKD2L2, BBS4, PLEKHD1, SINHCAF, PPA1, PTGDR2, PPP1R14C, TMT1A, QTRT2, SNAP25, LTBP1, FAM219B, BRD3OS, NFKBIB, NQO1, SLC9A2, ANTXR1, ZFP62, TEAD4, RPS16, PGM2, NOL4, MTCL2, CGGBP1, AARS1, ASS1, CBX6, CACUL1, LGALS3, PGR, RPGR, PCMTD1, ZFP30, C1orf122, NAV2, IL1R2, ENTR1, ANO1, ZNF83, PMEL, OGA, INCENP, UPP1, TMEM45A, SMIM14, LRRN4, RBM19, CNTN1, WDR83, UCP2, AP2B1, CLK4, CELSR1, MEGF8, BCAM, INO80B, SLC4A11, GNPNAT1, LGR5, PHLDA3, IMPDH1, PRP4K, PHGDH, IDE, SLC40A1, MFAP2, KRT23, TAGLN2, CA5A, CIMAP3, AFAP1L2, SELENON, MAL, CDK2AP2, TOGARAM1, PRC1, S100A13, TNRC6B, KCNJ3, CCDC74A, GLS, C2CD5, MYEF2, KLHL28, L1CAM, MPV17, ZNF608, DNAJA1, TPP1, TMEM98, PSRC1, COL9A2, ZC3H18, PSMA7, LAMB3, MASTL, TMSB15A, ARNT2, PRR5L, SH3BP4, PAM, EFHC2, SPTAN1, CCND1, SLITRK2, PNRC1, ABCF3, ZNF709, ZNF566, CAPN2, SUOX, ANKRD9, CAMKK1, TFPI2, SIX4, TOP2A, HSPE1-MOB4, FSCN1, KIF23, PTAFR, KIF15, ZNHIT6, ATF6B, PRR11, CKAP2, GJB7, LAMB2, RPP40, IGFBP7, IFT140, AR, CCDC66, ARMC3, PHF8, ANKRD34B, ITGB4, ZMIZ1, DEPTOR, RABGGTB, CIT, POC1A, ZNF681, JAG2, ZNF578, ARRB1, ENO1, LSS, PLEC, TWSG1, S100A10, SNRNP40, SLC7A5, ADISSP, MTUS1, FGFR1, SLC35H1, ARSD, IFT88, LAMP1, RRBP1, GANAB, MDGA2, ZFP14, ATRX, SPOUT1, P2RY2, RMDN2, MT2A, TGFBRAP1, EFEMP2, ID3, RBFOX2, PELI1, SH2D4A, HSPG2, PLK2, METTL1, PITRM1, FUS, RASSF6, SLC2A1, EMP2, HMGN1, FSTL1, NAB1, SRGAP2, NFIB, IL4R, ZRANB3, FGFBP1, COL1A1, PCMTD2, RBM5, TIA1, CPAMD8, ABCE1, TMSB4X, THOC5, UGGT1, ALDH3A1, PDE7A, KIF24, PEX1, TSSC4, HEATR3, FN1, HSPA4, GSTP1, TBC1D5, TBL1XR1, USP9X, MRPS5, AP1S2, RHOQ, TRPS1, FUBP1, H2AC20, FRAS1, LPP, JMJD1C, CNTNAP2, POLR2D, HIBADH, NOP58, ZKSCAN3, LAMB1, SUSD4, PPIP5K1, EPHA2, ATP6AP2, EPS8L1, AFF1, HUWE1, TPX2, CDC14B, SUGT1, SLC6A8, CCNYL1, PAK1IP1, CA12, SULT1A1, P3H2, CEP70, SEC14L1, CNTRL, PINK1, NEK2, LTBP3, MXRA7, PTPRF, CXXC5, ZUP1, GRIP1, ATP1B3, FOXA1, TRIM66, SLC27A4, H1-2, SLC39A10, IQUB, SLC47A2, AKAP1, ADSS2, CPVL, RNF111, SLC37A4, CYBC1, SNRNP70, ABCF2, RFX3, SPRYD4, ABCB9, TAGLN, TUBE1, CERS4, OS9, SEMA4F, MYH9, ANXA1, TMEM256, TSPAN12, CERT1, PROM2, IFT172, NUP210, SORT1, NAA15, ATP1A1, S100A6, POLI, MYC, MAP7D1, HOOK2, KIF1B, ING4, H2BC11, AHNAK, SNRPN, AIG1, SH3BGRL, SOSTDC1, CLDN16, NSD2, ZNF254, SLC25A51, NOLC1, BCS1L, HAPLN3, EIF2A, DYNC2H1, TMEM254, RABEPK, DNAJC2, PIEZO1, GOLM2, TUSC3, EDEM2, XPO5, BMS1, CABLES1, CKAP2L, NBPF10, DNAJC21, FAM177A1, LARP4B, CFAP119, CEP83, COL1A2, KLHL24, ULK2, CDH2, NAALADL2, CAP2, NTNG1, STK17B, STIM1, CD44, ZNF439, CBS, CGNL1, MGME1, ATAD3A, DOK7, BRIP1, CLU, CAST, TSEN54, GNG12, HSPD1, EGFL7, NOC2L, TFDP1, RAP1GAP, SOX6, MAT2A, MID1, JUP, CCDC170, FGFR2, MTHFD2, TNFRSF12A, IL17RC, RHOBTB3, ZNF185, LRP5, ABCA2, ZNRF1, XPNPEP3, TGFBR3, DDX11, ZNF10, CTU2, SLC6A9, APPL2, MEOX1, PAX6, GSTA4, LATS1, TICRR, CDC25C, SLC12A6, PLEKHA2, ARHGAP29, ANXA2, EIF3J, DGLUCY, ZNF28, SLC2A12, SLC35E2B, ASCC3, KIFAP3, ZNF100, CFAP206, SLC30A9
Column: pone.0068907.s009.xlsx-Sheet1-Unnamed_1
Caption: to non-treated Ishikawa cells. Of these genes, 432 were up-regulated and 581 were down-regulated (**Table S5**)  Gene expressions (lndiff) significantly changed after TAM treatment in Ishikawa cells.(XLSX)  Click here for additional data file

Paper: PMC3712916 (part 1 of 3)
